Paper: PMC3633050
Gene lists read by software from the paper's tables and supplementary files (Rummagene). Names were converted to human gene symbols, whatever the organism studied; row order is not kept.

Column: 1471-2105-14-S7-S2.nxml--geneA
Caption: more than two different chromosomal loci. Unexpectedly, only 22 fusion genes, reported in Table **3**  Genomic locations of genes involved in chimeras detected in Body Map 2.0 in [7]AESIGKV1OR22-1ALBZFYVE19SPP1ZNF3QSOX1RBM10RPL8HPGSTP1PPFIBP1CYBAAKIP1COL1A2LAPTM4AFLNAPPP1R15ACPQSCARF1SLC22A23MLLT10
Genes (18): F2RL1, FBLIM1, CD74, PSMB1, NDUFA13, ELOVL5, HLA-E, FXYD3, MPHOSPH10, CLSTN1, GSTK1, HLA-G, CSNK2B, GNB2, TMEM35B, SRPRB, RAMP2, PICALM

Column: 1471-2105-14-S7-S2.nxml--geneB
Genes (21): FLNA, CYBA, ZFYVE19, SLC22A23, SCARF1, RBM10, LAPTM4A, TLE5, QSOX1, COL1A2, RPL8, ALB, CPQ, GSTP1, ZNF3, HP, SPP1, PPP1R15A, AKIP1, PPFIBP1, MLLT10
